Paper: PMC12904864
Source: Rummagene, which extracts columns of genes from supplementary tables. Genes are given as human symbols even where the study used another organism, and not in the table's order.

Column: 41467_2026_68343_MOESM3_ESM.xlsx-A_SNPs-Genes_in_TAD
Genes (14): ABCC5, ABCG1, ACACB, ALOX5AP, ANAPC1, ARCN1, ARHGAP27, ARRB1, ATP5F1A, BLID, CA6, CAMTA1, EMILIN3, PDE4D

Column: 41467_2026_68343_MOESM3_ESM.xlsx-A_SNPs-Unnamed_4
Genes (14): ALKBH2, ARK2N, ARL17A, ATP5MG, B3GALT5, BSX, CPS1, DGAT2, ENO1, FBXO21, FTO, HMGB1, VAMP3, ZNG1B

Column: 41467_2026_68343_MOESM3_ESM.xlsx-A_SNPs-Unnamed_6
Genes (15): ASB18, BACE2, CD3D, CDC27, CKAP2L, CMKLR1, EMSY, ERBB4, GPR157, HAUS1, IRX3, JHY, NKAIN2, NOS1, UTS2

Column: 41467_2026_68343_MOESM3_ESM.xlsx-A_SNPs-Unnamed_7
Genes (14): C2CD2, CD3E, CORO1C, CRHR1, FBLN7, GBX2, GDPD5, H6PD, HDHD2, IRX5, LANCL1, LPIN3, RNF217, TNFRSF9

Column: 41467_2026_68343_MOESM3_ESM.xlsx-A_SNPs-Unnamed_10
Genes (12): AP2M1, BOLL, CSTB, CXCR5, CYP7B1, FOXN4, GOSR2, IL38, KLHL35, LOXHD1, PLCG1, TRDN

Column: 41467_2026_68343_MOESM3_ESM.xlsx-A_SNPs-Unnamed_13
Genes (11): CADM2, ECE2, FXYD2, IL36B, MAP6, MTFR1, PIAS2, RERE, RPGRIP1L, SORL1, TOP1

Column: 41467_2026_68343_MOESM3_ESM.xlsx-A_SNPs-Unnamed_14
Genes (11): ARK2C, EEF1AKMT4, ERVH48-1, FXYD6, GBE1, IL36G, LINC02210-CRHR1, PLCL1, UBASH3B, UBE2L5, ZHX3

Column: 41467_2026_68343_MOESM3_ESM.xlsx-A_SNPs-Unnamed_15
Genes (11): ATP5F1A, EEF1AKMT4-ECE2, FAM3B, FXYD6-FXYD2, IL36RN, LRRC37A, MOGAT2, PRR20A, SKOR2, SLC25A33, USPL1

Column: 41467_2026_68343_MOESM3_ESM.xlsx-A_SNPs-Unnamed_16
Genes (10): ARK2N, EIF2B5, IFT46, IL37, LRRC37A2, PRR20B, RPS3, SATB2, SLC2A5, ST8SIA5

Column: 41467_2026_68343_MOESM3_ESM.xlsx-A_SNPs-Unnamed_17
Genes (8): EIF4G1, ELOA2, GET1-SH3BGR, IL10RA, MYO1H, PRR20C, SERPINH1, SLC2A7

Column: 41467_2026_68343_MOESM3_ESM.xlsx-A_SNPs-Unnamed_18
Genes (8): H2BC12L, HAUS1, HTR3C, JAML, MAP3K14, MERTK, PRDM4, PRR20D

Column: 41467_2026_68343_MOESM3_ESM.xlsx-A_SNPs-Unnamed_19
Genes (8): ARID3B, HDHD2, HSF2BP, HTR3D, KMT2A, NT5DC4, PRR20E, SPSB1

Column: 41467_2026_68343_MOESM3_ESM.xlsx-A_SNPs-Unnamed_20
Genes (8): ARHGAP27, HTR3E, IER3IP1, IGSF5, PAX8, PRMT2IP, SART3, THAP12

Column: 41467_2026_68343_MOESM3_ESM.xlsx-A_SNPs-Unnamed_21
Genes (6): ARL17A, CCDC33, KATNAL2, MAPT, SELPLG, UVRAG

Column: 41467_2026_68343_MOESM3_ESM.xlsx-A_SNPs-Unnamed_22
Genes (6): ARL17B, CLK3, KLHL24, LOXHD1, POLR1B, SSH1

Column: 41467_2026_68343_MOESM3_ESM.xlsx-A_SNPs-Unnamed_23
Genes (7): CDC27, COX5A, KLHL6, MPZL2, PSD4, SVOP, WNT11

Column: 41467_2026_68343_MOESM3_ESM.xlsx-A_SNPs-Unnamed_25
Genes (6): CSK, MAP6D1, PHLDB1, PIAS2, SLC20A1, UNG

Column: 41467_2026_68343_MOESM3_ESM.xlsx-A_SNPs-Unnamed_26
Genes (6): ARK2C, CRHR1, CYP11A1, NSF, SCN2B, USP30

Column: 41467_2026_68343_MOESM3_ESM.xlsx-A_SNPs-Unnamed_28
Genes (7): CYP1A2, FMNL1, PARL, PLEKHM1, SMIM35, TTL, WSCD2

Column: 41467_2026_68343_MOESM3_ESM.xlsx-A_SNPs-Unnamed_29
Genes (7): EDC3, GOSR2, PSMD2, RPRML, SKOR2, TMEM25, ZC3H6

Column: 41467_2026_68343_MOESM3_ESM.xlsx-A_SNPs-Unnamed_30
Genes (6): FAM219B, KANSL1, SPATA32, ST8SIA5, TMPRSS13, ZC3H8

Column: 41467_2026_68343_MOESM3_ESM.xlsx-A_SNPs-Unnamed_33
Genes (5): GOLGA6D, LINC02210-CRHR1, TTC36, VWA5B2, WNT3

Column: 41467_2026_68343_MOESM3_ESM.xlsx-B_Unique_Coding_Human_Genes-ABCC5
Genes (273): ABCF3, ABCG1, ACACB, AGAP1, ALG3, ALKBH2, ALOX5AP, ANAPC1, AP2M1, ARCN1, ARHGAP27, ARID3B, ARK2N, ARL17A, ARL17B, ARMC1, ARRB1, ASB18, ASCL4, ATP5F1A, ATP5MG, B3GALT5, BACE2, BCL9L, BHLHE22, BLID, BOLL, BSX, C2CD2, CA6, CADM2, CAMK2N2, CAMTA1, CBS, CCDC33, CD3D, CD3E, CD3G, CDC27, CEP164, CHCHD5, CKAP2L, CLK3, CMKLR1, CORO1C, COX5A, CPLX3, CPS1, CRHR1, CRTAM, CRYAA, CSK, CSTB, CXCR5, CYP11A1, CYP1A1, CYP1A2, CYP7B1, DAO, DDX6, DGAT2, DSCAM, DSCAML1, DVL3, ECE2, EDC3, EEF1AKMT4, EEF1AKMT4-ECE2, EIF2B5, EIF4G1, ELOA2, EMILIN3, EMSY, ENO1, ERBB4, ERVH48-1, FAM219B, FAM3B, FBLN7, FBXO21, FICD, FMNL1, FOXN4, FTCDNL1, FTO, FXYD2, FXYD6, FXYD6-FXYD2, GBE1, GBX2, GDPD5, GET1-SH3BGR, GOLGA6A, GOLGA6C, GOLGA6D, GOSR2, GPR157, GVQW3, H2BC12L, H6PD, HAUS1, HDHD2, HMGB1, HSF2BP, HTR3C, HTR3D, HTR3E, IER3IP1, IFT46, IGSF5, IL10RA, IL1A, IL1B, IL1RN, IL36A, IL36B, IL36G, IL36RN, IL37, IL38, IRX3, IRX5, IRX6, ISCU, ISLR, ISLR2, JAML, JHY, KANSL1, KATNAL1, KATNAL2, KLHL24, KLHL35, KLHL6, KMT2A, KSR2, LANCL1, LINC02210-CRHR1, LMAN1L, LOXHD1, LPIN3, LRRC32, LRRC37A, LRRC37A2, MAFB, MAP3K14, MAP6, MAP6D1, MAPT, MEDAG, MERTK, MOGAT2, MPI, MPZL2, MPZL3, MTFR1, MX1, MX2, MYO1H, NDUFV3, NKAIN2, NOS1, NSF, NT5DC4, PARL, PAX8, PCP4, PDE4D, PDE9A, PDXK, PER3, PHLDB1, PIAS2, PKNOX1, PLCG1, PLCL1, PLEKHM1, PML, POLR1B, PPCDC, PRDM15, PRDM4, PRMT2IP, PRR20A, PRR20B, PRR20C, PRR20D, PRR20E, PSD4, PSMD2, RERE, RGPD8, RIPK4, RNF217, RPGRIP1L, RPP25, RPRML, RPS3, RRP1B, RSPH1, SART3, SATB2, SCAMP2, SCAMP5, SCN2B, SCN4B, SELPLG, SEMA7A, SERPINH1, SH3BGR, SIK1, SKOR2, SLC20A1, SLC25A33, SLC2A5, SLC2A7, SLC37A1, SMIM35, SORL1, SPATA32, SPPL2C, SPSB1, SSH1, ST8SIA5, STH, STRA6, SVOP, TEX26, TFF1, TFF2, TFF3, THAP12, TMEM119, TMEM25, TMEM87B, TMPRSS13, TMPRSS2, TMPRSS3, TMPRSS4, TNFRSF9, TOP1, TPD52L1, TRDN, TREH, TTC36, TTL, U2AF1, UBASH3A, UBASH3B, UBE2L5, UBE4A, UBL7, ULK3, UMODL1, UNG, UPK2, USP30, USPL1, UTS2, UVRAG, VAMP3, VWA5B2, WDR4, WNT11, WNT3, WNT9B, WSCD2, YEATS2, ZBTB21, ZC3H6, ZC3H8, ZHX3, ZNG1B

Column: 41467_2026_68343_MOESM3_ESM.xlsx-C_Sleep_Data-Human_Homolog
Genes (111): ABCC5, ABCG1, ACACB, AGAP1, ALG3, ANAPC1, AP2M1, ARCN1, ARID3B, ARK2N, ARRB1, ASB18, ASCL4, ATP5F1A, ATP5MG, B3GALT5, BACE2, BCL9L, BHLHE22, BSX, CADM2, CAMTA1, CBS, CDC27, CLK3, CORO1C, COX5A, CPLX3, CPS1, CRYAA, CSK, CYP11A1, CYP1A1, CYP1A2, CYP7B1, DAO, DDX6, DVL3, EDC3, EEF1AKMT4-ECE2, EIF2B5, EIF4G1, EMSY, ENO1, ERBB4, FMNL1, FOXN4, GBE1, GBX2, GOSR2, H6PD, HDHD2, HTR3C, HTR3D, IER3IP1, ISCU, ISLR, KATNAL1, KLHL24, KMT2A, KSR2, LMAN1L, LOXHD1, LPIN3, MAFB, MAP3K14, MYO1H, NKAIN2, NOS1, NT5DC4, PAX8, PDXK, PER3, PIAS2, PKNOX1, PLCG1, PLCL1, PML, PSD4, PSMD2, RERE, RGPD8, RNF217, RPP25, RPS3, SART3, SATB2, SEMA7A, SERPINH1, SIK1, SKOR2, SLC20A1, SNAP91, SORL1, SPSB1, ST8SIA5, TMEM87B, TMPRSS13, TMPRSS3, TOP1, TPD52L1, TREH, TTL, U2AF1, UBASH3A, ULK3, UVRAG, VAMP3, WDR4, WSCD2, YEATS2
